Paper: PMC13559591
Source: Rummagene, which extracts columns of genes from supplementary tables. Genes are given as human symbols even where the study used another organism, and not in the table's order.

Column: v1.xml-Table_3-Gene_ID; v1.xml-Table_3-Gene_name
Genes (15): CCNA2, CDH1, ATF3, BCL2, CDK2, MCM2, CDC6, VIM, EGFR, MMP24, MMP14, HSPB1, FN1, MMP19, BAX

Column: v1.xml-Table_4-Gene_ID; v1.xml-Table_4-Gene_name
Genes (13): FN1, EGFR, HSPB1, CDH1, CYCS, CDC6, MMP9, BCL2, VIM, E2F1, MMP14, CDK2, PIK3CB

Column: tcr-15-08-603-supplementary.pdf-0-Gene
Genes (18): PBRM1, EPCAM, FANCD2, PMS2, FYCO1, MSH3, GRHL2, ABLIM1, MSH6, LVRN, MSH2, SMAD4, CTBP2, APC, PIK3R1, AQP7, EXO1, MLH1

Column: tcr-15-08-603-supplementary.pdf-1-Gene
Genes (56): TGOLN2, MYOM3, C3orf18, MS4A13, TPD52L3, OR2M7, KCNJ12, HEATR5A, SLC15A2, MAP2K3, RYR3, RHOT2, OR6C65, HTR3D, SLC24A1, RBMXL3, GSDMC, EXPH5, PDE4DIP, TTC21B, TTN, ZNRF4, ABCC11, VARS2, OR4C3, NAALADL2, SLC35G5, MACC1, MYH4, NOL9, RHBG, ZNF534, EPG5, GALNTL5, OR52W1, CACNA1B, MUC20, APOB, SLCO1C1, KRT76, CD5, EPB41L4A, GGT6, OR56B4, TOP1MT, OR3A1, OR9G1, OR2L8, SIRPB1, GEMIN4, DOCK8, OR1L6, ZNF221, PGAM5, APOL3, BMP2

Column: tcr-15-08-603-supplementary.pdf-2-Gene
Genes (8): MUC20, CACNA1B, MAP2K3, OR9G1, RBMXL3, OR4C3, PDE4DIP, KCNJ12
